Paper: PMC5520877
Source: Rummagene, which extracts columns of genes from supplementary tables. Genes are given as human symbols even where the study used another organism, and not in the table's order.

Column: cddis2017142x8.docx-1-Primer_name_and_sequences
Caption: Click here for additional data file
Genes (17): CDKN2A, IDH1, TET3, PRDM2, APC, MMP9, TET1, TET2, IDH2, PTEN, RASSF1, DNMT3A, SOCS1, HIC1, GSTP1, RUNX3, GAPDH
